Paper: PMC7708312
Source: Rummagene, which extracts columns of genes from supplementary tables. Genes are given as human symbols even where the study used another organism, and not in the table's order.

Column: ott-13-12243.nxml--Markers
Caption: uncertain. This review summarizes the CSC markers proposed and studied in previous UM-CSC articles (**Table 1**)  CSC Markers Studied in UMCD133CD166NestinCD271ALDHSOX2ABCB5ABCG2EZH2JARID1BOCT4CD44
Genes (10): ABCB5, ABCG2, ALCAM, CD44, EZH2, KDM5B, NGFR, POU5F1, PROM1, SOX2
